Paper: PMC12339165
Gene lists read by software from the paper's tables and supplementary files (Rummagene). Names were converted to human gene symbols, whatever the organism studied; row order is not kept.

Column: JIR2025-2208155.nxml-Table_3-Marker
Genes (9): CD14, CD274, CD276, CD40, CD83, CD86, ICOSLG, LILRB1, LILRB4

Column: JIR2025-2208155.nxml-Table_4-Marker
Genes (6): CD69, CTLA4, ENTPD1, ICOS, IL7R, TIGIT
